Source: Rummagene, which extracts columns of genes from supplementary tables. Genes are given as human symbols even where the study used another organism, and not in the table's order.

Genes (13): MACIR, ZC2HC1A, CD58, PITPNM2, BCAR1, GLIS3, COBL, RNLS, INS, IL22RA2, TNFSF14, EVI5, DLK1
Column: emss-63402.pdf-0-Candidate_Causal_Gene_s_Genes_in_Region

Genes (8): TNFAIP3, GPR183, REL, IL12A, CXCR5, IL2RA, PTPN2, UBASH3A
Column: emss-63402.pdf-1-Candidate_Causal_Gene

Genes (8): ELMO1, ANKRD55, SP140, AFF3, CTSH, SPRED2, TNFAIP3, GPR183
Column: emss-63402.pdf-3-FASLG

Genes (5): TYK2, TNFAIP3, CTLA4, TAGAP, FASLG
Column: NIHMS63402-supplement-SuppInfo.pdf-1-Candidate
Caption: for the disease close towards 0, and increased our priors for the remaining hypotheses (**Supplementary Methods**)

Paper: PMC4754941
